Paper: PMC12138688
Gene lists read by software from the paper's tables and supplementary files (Rummagene). Names were converted to human gene symbols, whatever the organism studied; row order is not kept.

Column: ao5c02102_si_001.pdf-0-Cluster
Genes (5): C2, C3, C4A, C5, C6
